Gene lists read by software from the paper's tables and supplementary files (Rummagene). Names were converted to human gene symbols, whatever the organism studied; row order is not kept.

Genes (347): AXIN2, TAF9B, MYLK4, AKR1C3, SIRT1, CYP7B1, VCAM1, SMAD7, ACACB, FBXO5, ZBTB17, MED24, PFKP, TGFB2, SMC3, AKR1C1, ATP6V0D1, RAPGEF2, GLI3, ARNT, PPP1CC, PRKCE, SIN3A, CAT, FOXO6, AKT1S1, BMAL1, TFDP2, SCARB1, RALA, PGK1, MGLL, IL1R1, VEGFC, CPEB1, RASSF1, GABARAP, NAPA, MAPK8IP2, COL1A2, FGF2, ITGB1, ITGA5, ADRA1D, CPT1A, FZD7, CCN2, BCL2L11, INPP5K, RIN1, ITGA4, BAMBI, TAOK2, SYNJ2, DDB2, RHEB, ATF2, CLTA, PRKCA, PFKFB3, SPHK2, PHKG2, SKP1, ID2, CRY1, NCK2, BCL3, NR1H3, NSF, AFP, SNAP25, PPP1CA, IL6ST, CACNA1C, CAMKK1, PKMYT1, IMPA2, CXCL12, MAPK11, S1PR1, MAD1L1, GNAS, ALDOA, ACTB, HMOX1, AP2A1, SIPA1L2, FZR1, GTF2H1, CLTCL1, ARRB1, CXCL1, FKBP5, BRCA1, HSP90B1, MRAS, E2F3, EGLN2, PPP3CC, KSR1, CDIPT, PDGFC, MAP2K6, UNC13B, SMAD9, GADD45B, PLA2G4C, CDC20, FYN, TAF6, LAMC1, ATP6V0E2, PIAS2, ERCC2, ITGAV, ORAI2, PPP2R3A, IGFBP3, DNM1, COL5A1, VEGFB, CCNB3, ACTG1, CCNG1, DCN, DGKG, ATP6V0E1, ENO2, FBXO43, ORC1, PRICKLE2, CCNE1, TBXA2R, TEAD2, MAPK12, GTF2F2, PFKFB4, CACNA2D3, PCNA, COL3A1, GYS1, MMP2, IFNGR1, WNT10B, MAPK8IP3, ELAVL1, LLGL1, SDC4, ANGPT1, MCM4, PPIF, SLC18A2, CUL1, PDK1, GLI2, SLC25A5, E2F2, ANAPC5, RGL1, PTEN, BID, RBX1, EREG, NFATC2, IRS1, ACVR1, TCF7, THBS3, ACSL1, TIMP1, CCL5, CNTF, MAPK7, CDK4, CDKN1C, TEC, GAS1, GNA12, LIFR, TRAF1, PLTP, GNAI2, GNG4, TBC1D1, DGKD, SIAH1, STK36, WNT6, P2RX6, CDKN2C, RAC1, CSF1, RBL1, RAF1, ORC6, NTF3, MAP3K8, MED16, ATP6V1C1, THBS2, PRKDC, PKN3, LAMA2, EFNA5, INPPL1, PTGER3, RPTOR, RRAGA, LPAR4, MAP3K12, TNFSF13B, TAF7L, GNAO1, STEAP3, RASGRP3, MCM2, DUSP3, PIK3CD, CREB3L1, PRLR, SOD2, CCNE2, AP2S1, MED13L, BIRC5, CAMK2G, BUB1B, APOC3, HTR7, BPNT2, NRG1, PPM1D, GUCY1A2, SLC16A2, CYP1B1, BDNF, STX2, PARP1, EFNA1, CSNK1D, COL5A2, SPHK1, PPP2CA, LTBP1, TNFRSF1B, PHLPP1, BNIP3, MCM7, AP2M1, RRAGB, CDKN1B, ABL1, PTGFR, STIM1, ANAPC13, TAF11, CAMK4, MCM6, SUFU, ATP6V0A2, GNA11, THEM4, ANAPC11, HDAC1, COL6A1, INSR, DAGLB, FBXL3, PFKL, THRA, WNT5B, TLN2, PLCG1, STMN1, MMP7, TFRC, STAG1, MCM5, NGF, CDC37, TFDP1, IFNAR2, IL7R, PLK4, GAPDH, STAM, HK1, LPAR1, FLNA, TAF6L, GTF2IRD1, CDC45, CYP27A1, KL, NPAS2, RRM2, RASA3, CXCL3, ESPL1, G6PC3, HDAC3, PDGFRB, COL6A2, EEF2, ADORA2A, ELK1, MED4, ID3, ATP1B1, RAPGEF4, COMT, GTSE1, MCM3, PI4KB, SLC8A1, FPR1, AP2A2, PIP4K2A, RAB8A, IL6, BAX, CACYBP, FLNC, FZD1, CCNA2, WNT5A, CXCL2, PRKG1, PIM1, CPT1C, TACR1, YWHAQ, MYLK, E2F1, TNC, ATP2B1, WNT11, PLK1, PRKACA, GNG11, SMAD6, GTF2F1, CTBP1, CDC6, CSF1R, RORA, FZD2
Column: 41598_2017_19010_MOESM15_ESM.xlsx-LN2_vs_LN3-Unnamed_121
Caption: and interactions with the extracellular matrix (ECM) than ZsG cells (Supplementary Tables 7A and **7B**)  Supplementary table 7B

Genes (240): PLK4, SMAD7, GABARAP, IL6, RALA, INPPL1, PLK1, RAPGEF2, PFKFB4, FLNC, TGFB2, GNG11, TIMP1, TFDP2, CACYBP, E2F2, RAC1, E2F1, ITGB1, TNFSF13B, PRKACA, PARP1, INSR, CXCL1, CDC6, EFNA5, RASSF1, CCNE2, RASGRP3, CAMK2G, RRAGA, ENO2, PHKG2, STAG1, MCM5, ACSL1, MCM3, BDNF, PLTP, HK1, WNT11, RRAGB, RHEB, ACACB, MAPK7, MCM4, CUL1, PFKP, PREX1, TFRC, FYN, AKT1S1, ANAPC13, CXCL12, FZD2, VEGFC, GNA12, PRKCE, CSF1, TCF7, PLA2G4C, PDE3A, PRICKLE2, FGF2, CDK4, ANAPC11, THRA, INPP5K, NR1H3, S1PR1, GADD45B, PTEN, E2F3, WNT10B, PPP1CC, HSP90B1, ANGPT1, CCR10, MED24, IL1R1, CDKN1B, STMN1, CDIPT, ORC1, BCL3, CSNK1D, CCL28, CACNA1C, FZD7, ARNT, ABL1, ELK1, MCM7, RAPGEF4, CTBP1, RASA3, CDKN1C, ANAPC5, NCK2, EGLN2, HMOX1, CREB3L1, GNAO1, FPR1, CCL5, IMPA2, AXIN2, ITGAV, CCNA2, IRS1, PDK1, SIN3A, PRLR, PRKCA, CXCL3, SMC3, AFP, RAF1, ARRB1, TEAD2, CPT1C, MAP2K6, HDAC3, HTR7, MCM2, ID2, CAT, CDC20, BNIP3, PRKDC, GYS1, SOD2, TFDP1, BPNT2, ORC6, CCNE1, APOC3, BIRC5, LPAR4, MMP2, CACNA2D3, WNT6, PFKL, SIAH1, PIP4K2A, MAP3K8, MED13L, DGKD, PKMYT1, MED16, PPP2CA, CCNB3, SPHK2, ACTG1, TEC, RGL1, RPTOR, PRKAR2B, LPAR1, PDGFRB, EXOC7, CDKN2C, YWHAQ, EREG, RBL1, SYNJ2, MCM6, MRAS, MAPK8IP3, BUB1B, PPP3CC, ALDOA, CSF1R, IFNGR1, GNAI2, ZBTB17, PIK3CD, GNAS, BAMBI, FZR1, MAPK12, MED4, RIN1, SKP1, TAOK2, GLI2, NTF3, HDAC1, PCNA, WNT5A, CCN2, GAPDH, PGK1, SPHK1, MAPK11, SIRT1, LLGL1, VEGFB, PDGFC, DUSP3, ESPL1, FKBP5, GNG4, CXCL2, KSR1, MAD1L1, WNT5B, ATF2, TRAF1, FLNA, MAPK8IP2, NRG1, DGKG, CPT1A, RBX1, ADORA2A, SLC16A2, PPP1CA, CYP27A1, PFKFB3, MMP7, SIPA1L2, BCL2L11, NGF, TLN2, IL7R, G6PC3, NFATC2, PPP1R3C, CDC45, TNFRSF1B, MAP3K12, FZD1, ACTB, ATP1B1, PI4KB, VCAM1, EFNA1, FOXO6, PLCG1
Column: 41598_2017_19010_MOESM15_ESM.xlsx-LN2_vs_LN3-Unnamed_123
Caption: and interactions with the extracellular matrix (ECM) than ZsG cells (Supplementary Tables 7A and **7B**)  Supplementary table 7B

Genes (357): ABCB10, MGRN1, ACTG1, EPHX1, MAPK7, CCNB3, RBX1, STAG1, VEGFC, CCNG1, SAE1, CBR3, CXCL3, ITGB1, VCAN, ANGPT1, PRKAR2B, YWHAQ, PRLR, CASC3, TGFB2, CDA, CD81, SIN3A, G6PC3, MAD1L1, POLE, POLR3H, UBE2O, MED13L, E2F2, HDAC3, GNG11, PPP3CC, RBMX, ITPA, CCR10, SNRPD1, MAP2K6, ERBIN, U2AF2, SF3B4, EME1, RFC3, SIAH1, GSTM2, ORC1, CPSF6, ABCA5, FOXO6, RNASEH2C, BRCA1, IRS1, SRSF6, MAPK11, SDC2, PFKFB3, TNFRSF1B, TRA2B, CCNE2, MUTYH, ITGA4, CCL28, EGLN2, UBE2L3, PMS2, TRA2A, CXCL2, PRPF6, SRSF1, CADM1, STEAP3, RRM1, CAT, CDKN2C, PPP2CA, POLR2L, FZD2, SDC3, TOP3B, PFKL, IL6, E2F1, PIP4K2A, PPP1CC, CSNK1D, SMG6, HLA-E, FZR1, ACTB, OGG1, PRPF31, POLE3, PPP2R3A, BIRC5, PRKDC, CXCL12, PCNA, RASSF1, NFATC2, CDC6, LIG1, TNFSF13B, GPX4, XRCC5, ZBTB17, UBE2R2, TK1, MCM2, E2F3, GTF2H1, CCNE1, WNT10B, PARP1, ERCC2, PRIM1, ORC6, GAPDH, ATP1B1, NGF, INSR, NAA38, CXCL1, DGKG, KEAP1, GSPT1, NLGN2, GNAI2, HMGB1, GTSE1, MCM7, DDX46, SH2B1, CPSF7, PRKCA, MBD4, HLA-A, G6PD, HLA-DMA, SRSF3, TPMT, GSR, RAC1, RNASEH2A, CAMK4, SRSF2, ARNT, ENPP1, TEAD2, CUL1, CDC45, BDNF, GPX3, MAPK12, NEDD4, TRAF1, SMAD7, PLK1, ANAPC11, CDC5L, MAVS, XRCC6, PDK1, CLDN23, FIP1L1, ABCC2, CDH2, CDC20, GABARAP, PREX1, HMOX1, HK1, BUB1B, MGST3, MED4, EXO1, GADD45B, SOD2, PIAS2, GSTA4, BID, TFDP2, TCF7, ARRB1, ENO2, POLD1, TREX1, RRM2, TFDP1, CREB3L1, CDK4, PLA2G4C, RBL1, SYNJ2, UBR5, PRKCE, HERC3, PFKFB4, IDH2, UPF3A, GLI2, ITGAV, MSI2, CSTF2T, CSF1, BAX, AKR1C1, DDX5, AFP, DDX42, NXT2, SMS, WNT11, JAM3, ALDOA, UBE2C, CCNA2, WWP2, HSP90B1, MAGED1, PPIL2, SIRT1, UNG, SNRNP200, PTEN, PKMYT1, RHEB, RFC2, GCLM, TFRC, MED24, CDKN1C, WNT5B, FMO3, SRSF9, MAP3K8, HPRT1, INPP5K, MED16, TRIP6, RAF1, DGKD, WDR33, TEC, UBE2E3, TOP3A, PPP1CA, POLE4, PRKACA, PPM1D, HNRNPM, CDKN1B, CCL5, RASGRP3, GSTM3, ANAPC13, ALYREF, IL1R1, ABCB6, SNRPC, HNRNPK, BPNT2, PLRG1, POLR3C, SMC3, AXIN2, FZD7, GGT7, VCAM1, MLH1, EIF4A3, POLR2E, PIK3CD, RFC5, L1CAM, CETN2, POLD2, ERCC1, ATG3, MCM3, THRA, PRPF19, FYN, IMPA2, FZD1, TIMP1, MCM5, SKP1, SDC4, SELPLG, MSH6, IGFBP3, CDIPT, BCL3, JAM2, TRIM37, HDAC1, PI4KB, SNRPB, CSTF1, RBM17, IFNGR1, ATF2, IRAK3, PLCG1, RHOBTB1, WNT6, MSH2, GUSB, ANAPC5, PFKP, NEIL3, PRDM4, WNT5A, POLR3B, NHEJ1, PARP3, LLGL1, ESPL1, ARHGDIA, CCN2, S1PR1, PLK4, PUF60, MCM4, BCL2L11, IL7R, UBE2N, PGD, ABL1, SF3B1, DDB2, UBE2D4, BRCA2, CYP1B1, MCM6, ABCC4, CNTNAP1, ID2, BNIP3, GSTM4, PGK1, DNA2, FEN1, SART1, CADM3, SRM, NCK2, SLC16A2, GNG4, NTF3, POLA2, DAZAP1, HNRNPU, INPPL1, NCAM1, CAMK2G
Column: 41598_2017_19010_MOESM15_ESM.xlsx-LN2_vs_LN3-Unnamed_125
Caption: and interactions with the extracellular matrix (ECM) than ZsG cells (Supplementary Tables 7A and **7B**)  Supplementary table 7B

Genes (235): CDC6, CSNK1D, POLD1, PDE3A, PDE4A, NFATC2, POLR3C, NTPCR, CCNB3, MCM3, CCNE2, ESPL1, IL7R, WNT6, SMC3, IL6, TFDP2, RHEB, FZD7, MRAS, ITPA, BCL2L11, MCM5, GMPPB, PDE7B, MAPK12, KSR1, PLK4, LLGL1, BUB1B, MCM6, AXIN2, ID2, GADD45B, APOC3, FEN1, ANGPT1, RIN1, PDE6G, S1PR1, CA8, STAG1, RRAGB, NPR2, CDKN1B, ABL1, FBXO5, GALK1, RASA3, PIK3CD, CDK4, PGD, CYB5R3, ALDOA, ALDOC, NRG1, POLE, PDE5A, AFP, WNT5B, TEAD2, ORC1, HTR7, CUL1, GNG4, CDKN2C, G6PD, RFC5, NR1H3, TYMS, SPHK2, ACTB, WNT11, MCM4, ORC6, TCF7, CDKN1C, VEGFB, PGM1, RAPGEF4, PPP2CA, GLI2, HK1, CPEB1, FOXO6, ACTG1, AKT1S1, TK1, LPAR1, CDC45, INSR, GNG11, PLA2G4C, PTEN, ITGB1, MAP2K6, SOD2, DHODH, ERCC1, WNT10B, BIRC5, NCK2, RGL1, CCN2, RAPGEF2, PLTP, RNASEH2A, POLR1F, CPT1C, ENPP1, ZBTB17, GNAS, CETN2, SPHK1, ELK1, RFC2, FZD2, PAPSS2, DDB2, DERA, POLE3, RBX1, POLA2, PCNA, PLCG1, XRCC5, PFKL, PRKACA, E2F3, UPRT, NHEJ1, CPT1A, EREG, PLK1, POLR2L, DNA2, RRM2, PPP1CC, ANAPC5, VEGFC, POLR3B, CSF1, PRIM1, TFDP1, AK1, GTF2H1, ANAPC11, CDC20, RALA, NGF, CA12, ADORA2A, POLD2, PFAS, MAD1L1, TGFB2, HEXA, FZD1, LPAR4, PDGFRB, LIG1, FBXO43, NME3, CA9, RRM1, MPI, CSF1R, MCM7, RRAGA, TLN2, PRKCA, PRKDC, SIPA1L2, E2F1, BNIP3, RBKS, RAF1, RPTOR, FPR1, EFNA1, ACSL1, AK5, CDA, DTYMK, XRCC6, CCNE1, GNAI2, PKMYT1, MCM2, GUCY1A2, NME4, YWHAQ, POLE4, E2F2, PPP3CC, CCNA2, UAP1L1, CAT, G6PC3, WNT5A, ERCC2, EFNA5, GPI, TXNRD2, PDGFC, ANAPC13, PPP1CA, FZR1, GALE, HPRT1, POLR2E, HDAC1, POLR3H, CAMK2G, GABARAP, RBL1, NT5C2, RFC3, IRS1, MAPK11, RASSF1, PFKP, ADSL, RAC1, SIRT1, RNASEH2C, TXNRD1, RASGRP3, FGF2, GNAO1, SMAD7, PKM, POLR2G, SKP1, CYP27A1
Column: 41598_2017_19010_MOESM15_ESM.xlsx-LN2_vs_LN3-Unnamed_127
Caption: and interactions with the extracellular matrix (ECM) than ZsG cells (Supplementary Tables 7A and **7B**)  Supplementary table 7B

Genes (234): CXCL1, UNC13B, THBS2, SCN1B, NCAM1, PIM1, CSNK1D, PIAS2, PPP1CC, STK36, GNG11, STX2, CAMK2G, GAS1, ACTG1, SLC18A2, CPOX, GNAO1, TPM2, ATP6V0D1, HDAC1, IFNAR2, TCF7, PRKACA, MYL9, CTSA, ARNT, INSR, WNT11, PRLR, BAMBI, AP2S1, TPM3, CTBP1, ATP1B1, CREM, ABL1, PRKCA, MAP3K8, PIK3CD, SDC2, CACNA1C, CCL5, GNA11, MAPK12, IL6, PREX1, UROD, PLA2G4C, RGS2, HK1, PFKFB4, DYNC2H1, CCL28, UROS, AP2A1, EGLN2, WNT10B, RAF1, PFKL, COL3A1, PRKG1, PDGFC, SNAP25, ITGB1, VEGFB, SELPLG, SIAH1, MYL6B, IL7R, CAMKK1, LFNG, MGLL, PDGFRB, STAM, WNT6, EEF2, ATP6V0E1, PPP3CC, CADM3, FGF2, RALA, IL6ST, CLTA, CADM1, RASSF1, ALAD, VEGFC, KCNMA1, LAMC1, COL1A2, CXCL3, SDC3, PDK1, FTL, COL5A1, RBX1, MT1E, GLI2, CNTF, TRAF1, GNAI2, MRAS, GUSB, ATP6V1C1, APH1B, CLTCL1, ATP2B1, CAMK4, MYLK4, ATP6V0E2, NAPA, ITGA5, PPP2CA, DTX3, CALD1, PFKFB3, EFNA1, IFNGR1, TPM4, GLI3, RGL1, HMOX1, MYLK, FZD7, ARHGEF12, CACYBP, CSF1, PPP2R3A, GAPDH, EFNA5, SKP1, ADRA1D, DNM1, LAMA2, TIMP1, SPHK1, SDC4, DYNC1LI1, THOP1, MT1M, L1CAM, GNG4, AP2A2, RASGRP3, MYL6, FTH1, VCAN, SLC40A1, GUCY1A2, WNT5A, CNTNAP1, SLC9A6, FZD1, RIN1, KSR1, CACNA2D3, NGF, COX5A, CREB3L1, PRICKLE2, MAPK11, ARHGDIA, ENO2, CXCL12, NLN, AP2M1, LIFR, RAPGEF4, ALDOA, NUMBL, NFATC2, ITGA4, GNAS, CUL1, VCAM1, CDKN1B, ATF2, FZD2, RAMP2, NSF, CSF1R, HTR7, ADORA2A, ARRB1, TFRC, TRPM2, ELK1, COL6A1, GNA12, JAM3, CXCL2, PPP1CA, CCR10, MMP7, NLGN2, NPR2, ITGAV, SPHK2, COL6A2, THBS3, NCOR2, BCL3, RAC1, HLA-DMA, PLCG1, CLDN23, PRKCE, SUFU, PGK1, TNFRSF1B, SLC8A1, RAMP1, HLA-E, TNC, AVPR2, JAM2, COL5A2, MAP2K6, ACTB, AXIN2, WNT5B, HLA-A, RASA3, CDH2, ATP6V0A2, IRS1, ANGPT1, DAGLB, FECH, MAPK7, DCTN2, FYN, FTMT
Column: 41598_2017_19010_MOESM15_ESM.xlsx-LN2_vs_LN3-Unnamed_129
Caption: and interactions with the extracellular matrix (ECM) than ZsG cells (Supplementary Tables 7A and **7B**)  Supplementary table 7B

Genes (638): CAMK2G, DNAJB11, HMOX1, JAM2, CD59, ARHGAP35, SLC8A1, CLTCL1, ATP6V0D1, DYNC1LI1, FPR1, ORAI2, PLA2G4C, IQSEC1, ANAPC11, IRS1, SEMA4D, MRPL15, B4GALT1, POM121C, SRP14, BAMBI, LTBP1, SDC2, TWIST1, GRHPR, EIF3I, SLC25A5, RPP14, KEAP1, CCL5, CHRM4, POLR1F, BTG3, RET, MYLK, PLA2G15, SIN3A, MBTPS1, ACAT1, SAE1, HNRNPM, WNT5A, COL1A2, MGAT1, POLR3B, ITGA5, RAB11FIP3, CDKN1B, LPCAT2, UBE2L3, CACYBP, POGLUT1, HK1, CHPT1, SMAD9, CALD1, RARS2, APOC3, MRPS18C, TCF7, ROBO1, FZD2, CNTNAP1, MAVS, TXNDC5, UGCG, MMP2, POFUT2, TUBA1B, WNT10B, LPAR4, ATP6V0A2, BMAL1, B4GALNT1, DCN, SH2B1, MAPK11, PPIL2, CLTA, XRN2, SDC4, RGS2, RPS5, C1R, PDGFC, PLK1, PIGX, PFKP, TRA2B, RBM17, HGS, PRDM4, GNPTG, PLEKHO2, AP4M1, CADM1, NAA38, POLR2L, MRAS, LMO7, ARHGDIA, CSF1R, C2, ABL1, GUCY1A2, HARS1, SKP1, FZD7, IL7R, LAMC1, TWIST2, PDE5A, MYH9, COL6A2, ASAP1, SLC1A1, CA12, SLC16A2, PSMD3, ID3, U2AF2, CREB3L1, CCR10, NSF, DEGS1, TRA2A, LUM, TIMP1, PPIF, B3GLCT, ANAPC13, SCARB2, HLA-A, AVPR2, USE1, LAPTM4A, PIAS2, SERPING1, SKIC2, TBXA2R, HLA-E, MED16, CERK, MRPL14, TUBB3, CDC5L, MRPL28, NR1H3, PDE3A, GBA1, SRSF6, COMT, HDAC1, GGA2, DDX42, PRPF19, MYLK4, CA9, CCNB3, VCAN, SPHK2, WFS1, RAB31, DDOST, IFNAR2, MYL6, EIF4A3, PDGFRB, CPT1A, TNFRSF19, SNRNP200, HSP90B1, RPS9, DDX5, ATP1B1, MYH10, PGK1, GALNT10, TRPC1, STX2, MRPL27, POFUT1, ZYX, SEC61A1, MC1R, HOXD10, TACR1, ENAH, SPHK1, CUL1, CTTN, GNAS, AP2A2, SPTLC3, ITGAE, RAF1, PSAP, SRSF3, CDC20, PSMC4, S1PR3, GUSB, IL6, TUBB4B, IFNGR1, OS9, HPSE, ARRB1, ITGB1, CTBP1, SRP9, RBMX, TRAK2, PFKFB3, MYL6B, HNRNPU, DCTN2, RPP25, SNAP25, RPP30, RBX1, POM121, GLB1, ST6GALNAC6, BTG1, EGLN2, TUBA1A, FLNA, CTSZ, IL6ST, MYL9, NCK2, ATP6V0E1, ALG5, ARSA, ADORA2A, WNT6, IL17RA, TFDP1, VEGFC, SNF8, PDIA3, PLPP1, CD68, P2RX6, PPP3CC, CANX, FLNC, SF3B1, PHKG2, HTR7, GALNS, HSPA5, NUP62, MED24, CSNK1D, SEC11C, TRPM8, ARNT, GXYLT2, SEC61G, RPN2, RPLP2, FGF2, PTGER3, FZR1, GNG4, CXCL1, DNAJC3, ARPC3, TPP1, MAP2K6, TNFSF13B, RPS10, FYN, P4HB, PIGQ, WWP2, MCOLN1, DDB2, POLR2G, FAU, EPHA5, MAP3K8, RAPGEF4, PPP1CC, SMAD7, ENO2, NEDD4, SSR2, AKR1B1, AGPS, CKAP4, LAMA2, COL5A2, CD63, RAC1, NPY1R, ELK1, HSPA9, PLTP, EPHA4, COL3A1, EXOSC9, BCL3, ABLIM3, UBE2R2, TEC, POLR3H, CNOT8, CCNA2, IRAK3, SEMA5B, NUP85, TRIP6, SRSF2, PLD3, MYH15, DNAJB12, STT3A, SLIT3, NAGLU, ALG12, POMT1, LIFR, ERBIN, ARHGEF12, NAGA, SCN1A, LMAN2, PSMD4, MAD1L1, PPP2CA, ALYREF, PTGFR, SMAP2, AP2S1, RPL5, TRAF1, RHEB, CNOT9, TENT4A, EIF3CL, PDE6G, LFNG, ANGPT1, SNAP29, PRICKLE2, NUP153, SEMA3C, C3AR1, PROS1, GNA12, SGSH, SARS2, NTF3, SMPD4, TUBB, DPYSL2, RAMP1, EIF4G1, GNAI2, SH3GL3, EFNA5, PIGK, JAM3, MAPK12, PDK1, CXCL2, VCAM1, SRSF9, RPL11, SNRPD1, STIM1, PDIA6, EIF3C, PIP4K2A, ID2, MRPL32, UBE2E3, SNRPC, MDH1, ATP6V1C1, PKMYT1, ROBO3, ADRA1D, ST3GAL2, RPS20, CTSF, PIGT, PKM, NPR2, ACSL1, NR3C1, MRPS11, PSMD2, NAPA, CCL28, GPR156, DOLK, AP1S2, GLA, PIGS, SUMO3, GNAO1, GADD45B, MGAT5B, ACACB, THRA, SEMA6C, ACTG1, MGAT4B, UBE2C, NLGN2, SUMF1, CD70, RAMP2, HERC3, FH, RPS14, CFD, NCAM1, MAN1B1, ACVR1, C1S, ATP2B1, PIK3CD, RHOBTB1, PRKCA, CPT1C, CDK4, PPP1CA, TRIM37, RAN, RBL1, DOCK1, B3GALNT1, CTSA, PRKCE, CHMP2A, IL1R1, PLCG1, SMPD1, PSMC3, TGFB2, TBKBP1, PTGER4, POLR3C, POLR2E, RPL15, CSF1, ATP6V0E2, MED13L, PRPF6, TNC, EIF3G, PIGW, CFI, GCNT2, AMPH, DNM1, PSMC5, CXCL3, HNRNPK, KL, SEMA3G, NPLOC4, PSMD6, TFRC, F8, THBS3, NGF, CAMK4, SMAD6, PSMB1, FPR2, LAMP2, PRKCSH, BDNF, MUC7, S1PR1, PAFAH1B1, PFKFB4, PPP1R15A, ALG2, FUCA1, CA8, DDX46, SAR1A, RPL22, LLGL1, ABAT, FOLR1, INSR, KCNMA1, RPP40, PFKL, DPM1, PTPRJ, BAG2, SNRPB, SRSF1, HEXA, MAGED1, CHST10, PRLR, UBR5, TUBB2B, AXIN2, LAMP1, PPP2R3A, L1CAM, PREX1, SPCS2, ANAPC5, CXCL12, CARS2, TNFRSF8, PUF60, LPAR1, COL6A1, TBXAS1, C1GALT1C1, SIAH1, UBE2O, LAPTM4B, ALG1, AGA, THY1, ALDOA, TNFRSF1B, CASC3, UBE2D4, PRKG1, RAE1, TLN2, PTEN, AP2M1, NUP54, TRPA1, RPL27A, PLRG1, GAPDH, ALG14, INPPL1, VEGFB, AP2A1, SDC3, ITGA4, CTSO, VAPA, STAM, GANAB, SELPLG, PARP1, CLDN23, IL17RB, CYP27A1, ENPP2, SEC61B, UNC13B, MMP7, EFNA1, UPF3A, EIF2B1, BRCA1, POP7, MED4, ASAP3, MRPL20, PLAA, SHANK3, GABARAP, FZD1, CALR, MARCKSL1, OR2S2, CTSS, PARVA, RPS27L, ST3GAL4, NFATC2, CADM3, GNA11, MGRN1, ATF2, CDH2, KIF5C, DDX3X, TMSB4X, PSMD1, WNT11, TUBA1C, UFD1, MAPK7, HLA-DMA, EIF3B, DYNC2H1, GNS, MRPS16, PDIA4, RPN1, BAX, SF3B4, PRKACA, CACNA1C, GCNT1, VCP, SKIC8, CPEB1, COL5A1, SART1, CNTF, TFPI, SLC18A2, DARS1, GTF2IRD1, PIM1, TACC3, THBS2, GJA1, GNG11, NRP1, ACTB, SEC11A, PSTK, PDCD6IP, HDAC3, UBE2N, PRPF31, WNT5B, NXT2, SSR4, AP1M1, KPNB1, ITGAV, MARCKS
Column: 41598_2017_19010_MOESM15_ESM.xlsx-LN2_vs_LN3-Unnamed_131
Caption: and interactions with the extracellular matrix (ECM) than ZsG cells (Supplementary Tables 7A and **7B**)  Supplementary table 7B

Genes (612): PSMC3, GPX4, SHMT1, AKR1B1, COL1A2, COL18A1, COL9A2, PHYH, PTDSS2, GLA, TAOK2, IL7R, ATP1B1, SLC16A2, COL5A2, GTF2F2, GNA11, CDA, DERA, RPS10, POLR3H, FTH1, NRG1, CHST3, PFKL, NME4, ABL1, ECHDC1, HMOX1, GXYLT2, MYLK, GCNT1, RGS2, SIN3A, ADI1, CTH, CCNE2, SIRT1, MGAT5B, UPRT, MAPK11, HS3ST3A1, CACNA1C, HS3ST3B1, B3GALNT1, SEPHS1, CCNG1, GMPPB, PRKACA, SMPD1, POLR2L, P2RX6, ICMT, FKBP5, PEX19, CPT1C, PSAP, PIK3CD, ELK1, ATF2, PFKFB4, CLTA, LPCAT2, RASSF1, PDK1, ST6GALNAC6, UGCG, PKM, C1GALT1C1, PLA2G4C, EGLN2, DHFR, THBS2, BTD, TAF7L, B4GALNT1, RBKS, PNMT, GALM, CPOX, TRPC1, HS2ST1, PPP1CA, MAT2A, POLE4, COL6A2, GANAB, PLCG1, MRI1, LAMC1, MAPK12, SCARB1, FECH, IL6, POLR2G, MIF, GCLM, MED13L, SOD2, ENO2, TK1, NNMT, PDGFC, ACO1, HEXA, RPTOR, LAPTM4B, PYCR3, GNAO1, PFKP, POLE, ALG2, TCF7, DTYMK, PDE4A, POFUT2, UROS, ZMPSTE24, PRKAR2B, TPCN2, PGAM1, ADSL, GGCX, CDC37, PRKG1, ACAT1, MAP3K8, TYMS, RALA, ITPA, MRPL28, ARRB1, TGFB2, ACTB, INPP5K, PHLPP1, HDAC1, PTGER3, PEX10, MYLK4, EREG, HACD1, GSTM2, AMACR, PHPT1, DNMT1, G6PC3, PPP2R3A, RPS14, ENPP2, GNPTG, GSTM4, NT5C2, CD63, PPP1CC, RPS9, TDO2, NGF, AK5, SUMF1, CAMK4, SGSH, MRPL20, CTSS, NPR2, B3GLCT, GSR, IPMK, MAP2K6, RGL1, PRXL2B, PSMD3, ALDOC, BAX, PIGX, GNG4, GALK1, STIM1, CERK, WNT5B, ITGA4, P4HA2, SLC25A5, MRAS, FLNA, AGA, CD68, THRA, APIP, AP1S2, CYB5R3, CTSF, VEGFC, GLB1, PGM1, RRM1, KSR1, GADD45B, LPIN2, DECR2, P4HA3, AKR1C1, ALDOA, RAPGEF2, SLC1A1, DPP4, PLA2G15, LAMP1, PLD3, GUSB, PSMD2, SPHK1, PSMC5, SPHK2, EPHX1, STX2, PDE5A, PPP2CA, PSMB1, RAPGEF4, MC1R, HPSE, G6PD, COX5A, DPM1, CHSY1, EXTL2, POMT1, FZD1, CREB3L1, POLR2E, PTGES, SOD1, RRM2, ATP6V0E1, GALNS, MRPL14, PPP1R3C, HSD17B10, ACADVL, PFAS, COX11, ARSA, POLR3C, GYS1, CH25H, DHODH, THBS3, NDUFB2, FTL, SETD1A, COMT, GNAS, PIGW, PRKCA, ITGB1, MGST3, PTEN, NAGA, FGF2, PAX8, MED24, RPLP2, PDE6G, GSTA4, MAPK7, PSMD1, PGAM2, SMOX, ALG1, CDIPT, PXMP4, SCARB2, GNA12, APOC3, FAU, ABAT, ALDH5A1, RAF1, CDKN1B, AKT1S1, MPI, STT3A, ATP6V1C1, ATP2B1, MRPL27, POFUT1, CS, CYP27A1, GPAT2, CHST10, NFATC2, PDE3A, CTSA, ERCC2, EEF2, PDHX, TAF6, HSPA5, CA8, EFNA1, PNPLA2, AUH, HDAC3, NDUFB11, AP1M1, KCNMA1, ACADS, NDUFA12, CHST12, FLNC, TXNRD1, BCAT1, CANX, CAT, RASGRP3, BID, CACNA2D3, TBXA2R, RPS5, SIAH1, EXT1, PGD, CAMKK1, HPRT1, ECHS1, SYNJ2, GAPDH, ENPP1, SRM, CBR3, ACSL1, SMPD4, CYP7B1, PRCP, ST3GAL2, SOAT1, NDUFA13, ADRA1D, GNS, MMP2, B4GALT7, PAFAH1B1, MRPS18C, MITF, IDH2, SARDH, DGKD, PDE7B, GTF2IRD1, ARNT, GBE1, INSR, HAAO, PON2, RRAGA, ATP6V0E2, BCKDHB, TAF9B, MRPL15, NTF3, RPS27L, PKN3, CA9, TACR1, NDUFA11, FUCA2, RPL27A, UROD, NADK, AADAT, PXMP2, SETD1B, PDXP, SNAP29, CLTCL1, WNT6, NDUFB6, FUCA1, SEPHS2, ITGAV, THEM4, AGPS, SMS, SLC8A1, CPT1A, ATP5MG, PIGT, FTMT, MGAT4B, SNAP25, RAB8A, GGA2, PGK1, IFNAR2, GTF2H1, ALG5, GCNT2, GNG11, ECH1, TBXAS1, BRCA1, UST, MUC7, NCK2, HADHB, RPL15, LHPP, MRPS11, NADSYN1, CA12, GTSE1, PTGFR, GTF2F1, KCNE3, LPIN3, RHEB, HK1, MAP3K12, MDH1, BDNF, ELAVL1, ALAD, MGAT1, ADORA2A, AKR1C3, PLTP, LAMA2, TRAK2, POLR1F, POLD1, ITGA5, TAF11, KL, LAMP2, COXFA4L2, AP4M1, RIN1, NMNAT2, HTR7, PHKG2, PSMD6, DDOST, ANGPT1, RPL11, IGFBP3, PPP3CC, DGAT2, GBA1, FZD2, TFRC, CRAT, NDST1, CYP1B1, POLE3, PAPSS2, LAPTM4A, EXOC7, MTR, PLPP1, GALE, ATP5MC2, CSF1R, CTSZ, GPI, GPX3, PSMD4, COXFA4, MYL9, POGLUT1, DDB2, MED16, MAN2C1, RPN1, TG, ALPP, TCN2, PI4KB, PLOD1, MRPS16, IRS1, RAC1, MED4, METTL6, COL7A1, CHST14, NTPCR, STEAP3, AK1, PIP4K2A, IFNGR1, DHFR2, DUSP3, DEGS1, PIGS, TBC1D1, MAN1B1, CSF1, ACAA2, FH, WNT5A, GPAT4, PSMC4, FZD7, LPAR4, IL1R1, GGT7, TPI1, TXNRD2, ACACB, PPIF, NSD2, COL3A1, MRPL32, PDGFRB, REV3L, ABCC4, POLA2, MAN2B2, ABCC2, BPNT2, B4GALT1, PLOD2, SPTLC3, TTF1, PIGK, RRAGB, AGPAT4, POLR3B, CTSO, VEGFB, CHPF2, POLD2, INPPL1, CYP2U1, MAPK8IP2, GRHPR, PSTK, COL5A1, NQO1, NAGLU, PRIM1, ORAI2, GGH, KYNU, UAP1L1, GPAM, MGLL, CCNE1, RPS20, HSP90B1, CDK4, RPL5, CHPT1, BCL2L11, RASA3, MCOLN1, IDI2, MBOAT7, COQ2, ALG14, USE1, GUCY1A2, COQ7, ATP6V0D1, CCNA2, NR1H3, SLC19A1, LPAR1, NME3, TIMP1, PDIA4, CAMK2G, DOLK, COQ3, EFNA5, FAHD1, CHKA, PRLR, PPM1D, WNT10B, DGKG, TNC, TPP1, RPL22, PIGQ, YWHAQ, RBX1, MTHFD2L, GNAI2, ALG12, ACTG1, CCNB3, WNT11, PRKCE, MOCS1, PEX3, ATP6V0A2, COL6A1, IMPA2, STMN1, TAF6L, FYN, GSTM3, NDUFA6, ST3GAL4, LFNG, PFKFB3, P4HA1, MAPK8IP3, GALNT10, RPN2
Column: 41598_2017_19010_MOESM15_ESM.xlsx-LN2_vs_LN3-Unnamed_133
Caption: and interactions with the extracellular matrix (ECM) than ZsG cells (Supplementary Tables 7A and **7B**)  Supplementary table 7B

Genes (336): TUBB, SRP9, TBXA2R, IMPA2, PTEN, SERPING1, TGFB2, TUBB4B, ARPC3, BIRC5, SH3GL3, CPT1C, MAPK11, MED13L, PLPP1, GUCY1A2, MRPL20, AFP, MYLK, SLC16A2, RPP25, UBE2O, TUBA1A, UBE2L3, INPPL1, PPP1CA, ATG3, VCAN, SQSTM1, UBE2N, LAMC1, GNAS, RPS27L, VEGFC, HLA-A, RPS10, MAP3K8, SH3BP2, NOP58, TCF7, ARHGAP35, JAM2, IQSEC1, CHMP2A, MRPL14, RAPGEF4, PRKCA, PRKAR2B, ATF2, PPP1CC, CLTA, ITGAV, PIP4K2A, ACACB, TNFRSF1B, WNT5A, RPP40, COL1A2, CADM3, SMAP2, MAP2K6, ANAPC5, SPCS2, SEC11A, NVL, RPS20, TBXAS1, HSP90B1, PDGFRB, MMP2, GNAI2, MRPL28, BAX, IL17RA, LLGL1, PRKACA, PIK3CD, VCAM1, UBE2E3, CCR10, AMPH, RPL11, POLR3H, TRAF1, PRLR, DKC1, CADM1, SIN3A, STIM1, HLA-DMA, FOSL2, NGF, PI4KB, IFNGR1, NFATC2, C1S, NCAM1, SDC2, TUBB3, UBR5, CCL28, CD70, TNFRSF8, ATP6V0D1, UTP18, SEC61A1, CD81, FZD7, RPLP2, CCN2, C2, SPHK1, LAMA2, ATP6V0E1, ATP6V1C1, CTSS, SIRPA, TREX1, WNT6, RAB31, RPL22, RASGRP3, PIM1, LAMP2, ACVR1, CPT1A, TEAD2, RPS5, PREX1, MAVS, CLTCL1, PDCD6IP, CSF1, PLA2R1, ANAPC13, HDAC1, CCL5, PLA2G4C, NOP56, CXCL12, RAN, BRCA1, CXCL3, MED24, THBS3, THBS2, MED4, PLEKHO2, PLCG1, POP7, YWHAQ, SDC3, NXT2, RET, TUBB2B, CFI, HDAC3, WNT10B, POLR2L, C3AR1, LIFR, MRPL15, FYN, SAE1, ARRB1, GNG11, RASSF1, TNFRSF19, CSNK1D, CLDN23, AP2M1, SYNJ2, RPP30, PPP2CA, COL5A1, TUBA1C, ITGA4, AP2S1, L1CAM, SNF8, IRS1, FAU, THY1, HERC3, IL1R1, HLA-E, DGKD, CDK4, TFRC, BPNT2, NFYB, SRP14, CD59, SMAD6, CAMK4, PFKP, PPP3CC, ARHGEF12, ACTG1, POLR3C, CDC20, CREB3L1, IL6, MITF, UBE2C, SPHK2, NFYC, CANX, THRA, DDB2, MRPL27, AP2A1, WNT11, ASAP3, TRIM37, RPS14, CDH2, RPL27A, MGRN1, ASAP1, ITGB1, SMAD7, GNG4, AP2A2, UBE2R2, GABARAP, ID2, FZR1, COL6A2, RAC1, SCARB1, ANAPC11, WWP2, TBKBP1, MRPS16, CXCL1, CFD, GLI2, CXCL2, RPL15, MAPK12, NCK2, MRPS11, TNFSF13B, IL7R, MRC2, HGS, CNTF, UBE2D4, ITGA5, ERBIN, TRIP6, IFNAR2, NLGN2, INPP5K, IL17RB, PARP1, HSPA5, TFPI, DYNC1LI1, DYNC2H1, F8, RAF1, BID, CUL1, MYLK4, FOLR1, DDX3X, SDC4, SKP1, MYL9, STAM, PIAS2, TUBA1B, RBX1, AXIN2, MARCKSL1, SEC61G, VEGFB, TLN2, CD33, CDIPT, KEAP1, PDIA3, PPIL2, XRN2, POLR2E, NEDD4, MED16, DGKG, PDGFC, JAM3, ATP6V0E2, RHEB, SELPLG, SEC11C, G6PC3, TNC, PRKG1, BCL3, RAB11FIP3, WNT5B, IRAK3, CAMKK1, MRPS18C, COL6A1, PRPF19, RHOBTB1, ACTB, PROS1, MRPL32, COL5A2, IL6ST, SEC61B, CD7, TEC, LAMP1, DNM1, RPL5, ATP6V0A2, CNTNAP1, COL3A1, MARCKS, FZD2, CALR, RPS9, CSF1R, ATP1B1, ACSL1, FZD1, POLR3B, C1R, UTP4, GADD45B, PRKCE, SIAH1
Column: 41598_2017_19010_MOESM15_ESM.xlsx-LN2_vs_LN3-Unnamed_135
Caption: and interactions with the extracellular matrix (ECM) than ZsG cells (Supplementary Tables 7A and **7B**)  Supplementary table 7B

Genes (158): E2F1, ZBTB16, LYL1, HOXA11, IGFBP3, MAPK12, PIAS2, E2F3, TPM3, MMP16, EZH2, RBX1, BRCA1, MITF, YWHAQ, WNT6, BID, MGST3, WNT11, LDB1, CDKN1B, GTF2H1, FH, DAPK2, PDGFC, ZEB1, BAX, BRCA2, RAC1, RPTOR, CTTN, RALA, SUFU, HDAC3, PLCG1, MMP2, AXIN2, WNT5A, ZEB2, GLI3, E2F2, GSTM2, EPHX1, BIRC5, WNT10B, ATP6V0D1, LAMC1, HPSE, CTBP1, PPP1CA, TWIST1, ELK1, VAC14, CD63, TGFB2, CDC20, EWSR1, VIM, GSTM3, MRAS, CDCA5, ACTB, HDAC6, RAF1, HLA-E, ABL1, DDX3X, MAPK11, ID2, TNC, FZD2, CREB3L1, VEGFC, IL6, PRKCA, RARA, CAMK2G, HNRNPK, MARCKS, HLA-A, SIN3A, GLI2, TWIST2, PAX8, ATF2, RET, RASSF1, BCL2L11, HDAC10, WNT5B, MSH6, ITGA5, FLNA, VEGFB, SDC4, BMP2K, GSTM4, NSD2, RANBP1, MLH1, CCNE1, SDC2, IRS1, MAD1L1, FGF2, FZD1, SSX1, ACTG1, HMOX1, PIK3CD, ITGAV, CDKN2C, BMF, MAF, PRKACA, STMN1, GSTA4, CYP1B1, FZD7, IL6ST, TRAF1, ZBTB17, EGLN2, PIM1, HOXD10, PKM, MSH2, TCF7, LAMA2, STK36, FLNC, ATF1, ARHGEF12, PDGFRB, LUM, PRKCE, CCNG1, CCNA2, ITGB1, HSP90B1, PPP1CC, CSF1R, MAPK7, DNMT1, DDX5, EYA1, CCNE2, SS18, RBL1, SIRT1, DCN, RECK, PTEN, RUNX2, RARB, ARNT, CDK4, HDAC1
Column: 41598_2017_19010_MOESM15_ESM.xlsx-LN2_vs_LN3-Unnamed_137
Caption: and interactions with the extracellular matrix (ECM) than ZsG cells (Supplementary Tables 7A and **7B**)  Supplementary table 7B

Genes (328): PRKCA, NXT2, RHOG, DDX3X, VIM, SLC25A5, CCNE1, CXCL1, GNG4, CALR, CACNA1C, C1R, SCARB1, ATP6V0E2, DNM1, CLTA, HK1, FZD1, EME1, NFATC2, INSR, LAMC1, APBB1, GNAO1, TNFRSF1B, CXCL12, NR1H3, CCNA2, TAF6L, ARPC3, TUBA1B, GNAI2, CLDN23, TG, SEC61B, IRS1, MYH9, BRCA1, POLR3H, SKP1, ATP6V1C1, CCL5, CFI, RMI1, USP1, JAM3, C1S, SERPING1, FLNC, CRTC1, RORA, ATF1, PINK1, HNRNPK, ADORA2A, PRKG1, MAVS, COL3A1, PDIA4, THBS2, PLA2R1, BAX, NRP1, PKN3, SEC61A1, NDUFB11, MAF, NDUFB6, HCFC2, ANAPC5, NDUFA6, PMS2, ARRB1, MARCKSL1, SIRT1, MRC2, GAPDH, SEPTIN6, ANAPC11, ITGA4, ARHGEF12, ARHGEF26, CACNA2D3, PPP2CA, HLA-DMA, TUBA1C, LAMP1, CDKN2C, DNAI1, VAC14, PDE3A, NFYB, UBE2R2, FPR1, SLC8A1, DOCK1, DDB2, RAE1, CCNE2, CD81, HLA-E, TUBB, VCAM1, COL1A2, SPHK2, ALYREF, HNRNPUL1, E2F3, POLE4, DYNC1LI1, C3AR1, NDUFA13, LAMA2, ELK1, TUBA1A, BCL2L11, POLR3C, PIK3CD, SOD1, TLN2, SRSF3, PPP3CC, COX5A, GNA12, PDGFRB, H2AZ1, PSMD1, ATP5MC2, NDUFA12, SPHK1, HDAC10, TPM4, CLK1, MAP2K6, PKIA, TFAM, TPM3, POLE3, ALS2, ATP6V0D1, RAF1, WNT11, EEF1D, ITGAV, NEDD4, MACROH2A2, NDUFB2, AP2M1, FLNA, KSR1, SIN3A, HLA-A, HDAC3, BMAL1, UBB, HAT1, BUB1B, CXCL3, BACE1, BRIP1, PPP1CC, NCOR2, BRCA2, DYNC2H1, BIRC5, FAAP24, PSMC5, NRF1, ACTG1, NCAM1, CAMK2G, FZD7, POLR2E, AP2A2, CDC20, PTEN, MAPK12, TNFSF13B, GNAS, VCP, KPNA2, BDNF, LMNA, ACTB, LRRK2, YWHAQ, NCK2, ATF2, IL6, MAPK11, TACR1, CXCL2, PPIF, CLTCL1, COL5A2, SLC18A2, HSD17B10, TUBB3, POLD2, IL1R1, UNG, TOMM40, PKM, CTTN, H2AZ2, CPE, PSMD6, SRSF9, LAMP2, MYBL1, WNT10B, HSPA5, CAT, CTSS, TUBB4B, PDE7B, FZD2, CREB3L1, TUBB2B, PCNA, APH1B, MYH10, POLR2L, TPM2, SAR1A, NDUFA11, TOP3B, POLE, ANGPT1, UCHL1, SRSF1, MRAS, DCTN2, EIF4G1, AP2S1, CAMKK1, PLCG1, GPS2, CDKN1B, PSMC3, SELPLG, E2F1, ITGA5, ERCC1, DNAH2, FPR2, UBE2L3, THOP1, BNIP3, PRKACA, RAC1, RAN, DNAH1, ITGB1, SGCB, RANBP3, FYN, MYBL2, HDAC1, SNRPB, COXFA4L2, CAMK4, MLH1, IL7R, FANCA, COL5A1, HSPA9, TELO2, JAM2, GJA1, CDH2, CUL1, PRKCE, SNRPD1, SDC2, SOD2, CREM, PLA2G4C, THBS3, PSMD2, CSF1, EMD, TOP3A, H2AX, POLR3B, MCRS1, POLR2G, GUCY1A2, C2, TGFB2, SRSF6, CFD, REV3L, SEC61G, BID, IFNGR1, TRAF1, ATP6V0E1, HDAC6, RANBP1, GNG11, TCF7, ATP6V0A2, GNA11, E2F2, TAF9B, GTF2IRD1, FANCC, ABL1, IFNAR2, NUCLEOLIN, POLD1, CANX, PSMD3, DNAJC3, AP2A1, PDE4A, TAF6, PPP1CA, CDK4, COXFA4, NFYC, PSMD4, WNT5A, WNT6, PSMC4, WNT5B, SRSF2
Column: 41598_2017_19010_MOESM15_ESM.xlsx-LN2_vs_LN3-Unnamed_139
Caption: and interactions with the extracellular matrix (ECM) than ZsG cells (Supplementary Tables 7A and **7B**)  Supplementary table 7B

Genes (12): HSD11B1, CARD11, BHLHE41, SFRP1, NOG, SCNN1A, IRF1, PARD6B, DUSP4, CACNG4, HMGCR, PLCG2
Column: 41598_2017_19010_MOESM15_ESM.xlsx-LN2_vs_LN3-Unnamed_141
Caption: and interactions with the extracellular matrix (ECM) than ZsG cells (Supplementary Tables 7A and **7B**)  Supplementary table 7B

Genes (7): CARD11, DUSP4, PLCG2, PARD6B, IRF1, SFRP1, CACNG4
Column: 41598_2017_19010_MOESM15_ESM.xlsx-LN2_vs_LN3-Unnamed_143
Caption: and interactions with the extracellular matrix (ECM) than ZsG cells (Supplementary Tables 7A and **7B**)  Supplementary table 7B

Genes (7): CDH4, HSD11B1, PLCG2, IRF1, CARD11, PARD6B, RPA4
Column: 41598_2017_19010_MOESM15_ESM.xlsx-LN2_vs_LN3-Unnamed_145
Caption: and interactions with the extracellular matrix (ECM) than ZsG cells (Supplementary Tables 7A and **7B**)  Supplementary table 7B

Genes (7): SFRP1, CACNG4, PLCG2, SCNN1A, TRPV6, IRF1, CDH4
Column: 41598_2017_19010_MOESM15_ESM.xlsx-LN2_vs_LN3-Unnamed_149
Caption: and interactions with the extracellular matrix (ECM) than ZsG cells (Supplementary Tables 7A and **7B**)  Supplementary table 7B

Genes (12): SFRP1, IRF1, P2RY2, EDAR, EPHA3, NOG, SCNN1A, CDH4, CARD11, PLCG2, PARD6B, TRPV6
Column: 41598_2017_19010_MOESM15_ESM.xlsx-LN2_vs_LN3-Unnamed_151
Caption: and interactions with the extracellular matrix (ECM) than ZsG cells (Supplementary Tables 7A and **7B**)  Supplementary table 7B

Genes (10): HMGCR, HSD11B1, HMGCS1, DUSP4, PLCG2, MVK, CMPK2, TRPV6, CACNG4, SQLE
Column: 41598_2017_19010_MOESM15_ESM.xlsx-LN2_vs_LN3-Unnamed_153
Caption: and interactions with the extracellular matrix (ECM) than ZsG cells (Supplementary Tables 7A and **7B**)  Supplementary table 7B

Genes (6): EDAR, CDH4, CARD11, PLCG2, PARD6B, IRF1
Column: 41598_2017_19010_MOESM15_ESM.xlsx-LN2_vs_LN3-Unnamed_155
Caption: and interactions with the extracellular matrix (ECM) than ZsG cells (Supplementary Tables 7A and **7B**)  Supplementary table 7B

Genes (7): RSAD2, IRF1, RPA4, PLCG2, CACNG4, CXADR, PKP2
Column: 41598_2017_19010_MOESM15_ESM.xlsx-LN2_vs_LN3-Unnamed_159
Caption: and interactions with the extracellular matrix (ECM) than ZsG cells (Supplementary Tables 7A and **7B**)  Supplementary table 7B

Paper: PMC5792437 (part 41 of 66)
